Paper: PMC8044243
Source: Rummagene, which extracts columns of genes from supplementary tables. Genes are given as human symbols even where the study used another organism, and not in the table's order.

Column: 41467_2021_22522_MOESM4_ESM.xlsx-Table_S1-Unnamed_1
Caption: imposed upon loss of EFA6B, we compared the gene expression profile of PSD4 KO MCF**1**  Supplementary Data 1
Genes (248): ABCA6, ABCA9, ABCC2, ABHD4, ABLIM2, ACSL1, ADAMTS12, ADGRG3, ADSS1, AKAP12, ALDH1B1, AMTN, ANGPT1, ANKRA2, ANLN, ARID5B, BAZ2B, BCL6, BET1, BIRC3, BLID, BLNK, BNC1, BTBD8, C1orf116, C5, C9orf72, CACNB2, CAPN6, CARD6, CAVIN1, CCDC169-SOHLH2, CCN1, CD24, CDCP1, CDH2, CENPF, CETN3, CFAP251, CFB, CLCA2, CLCF1, CLEC2B, CTSK, CXCL8, CXCR4, CYP1B1, CYP3A5, DAB2, DAGLB, DAPK1, DAW1, DCN, DDIT3, DEPDC1, DKK1, DUSP10, DUSP7, EDN1, EFNB1, EHD4, EHF, EIF5A2, ELF3, EPPK1, ETS1, EYA1, F3, FAM110C, FBXO32, FDCSP, FGFBP1, FIGNL1, FJX1, FN1, FOSL1, FST, FTH1, FZD4, FZD8, GABRE, GALNT15, GDF15, GJB2, GLDC, GLIPR1, GPR141, H2BC14, H2BC5, H2BC9, HBP1, HMGA2, HMGB2, HMMR, HPGD, HSD17B2, IFFO2, IGFBP7, IGIP, IL17RD, IL18R1, IL1R2, IL33R, INHBA, IRS1, ITGA4, KATNAL2, KCNJ15, KIAA0513, KIF14, KIF20A, KIF2C, KIR2DL3, KLF9, KLHL24, KLRC3, KRCC1, KRT10, LAD1, LAMB1, LAMC2, LAPTM5, LIFR, LIPG, LMBRD2, LOX, LRRC8C, LURAP1L, LVRN, MAOA, METRNL, MFSD12, MLLT3, MMP2, MSRB1, MT1F, MYADM, MYL9, NAMPT, NBEA, NCOA7, NEK2, NFIL3, NIP7, NIPAL1, NOL6, NPR3, NXN, OLAH, OSBP2, P3H2, PCDH7, PCDHB12, PCDHB13, PCDHB4, PCDHB9, PDK4, PDLIM5, PHF21A, PLAT, PLSCR1, PLXNA2, PMEPA1, POLR1G, PRG2, PSPH, PTHLH, PXDN, RAPGEF5, RASEF, RGCC, RHOD, RIPOR2, RNASE7, ROS1, RPA3, RRP12, RWDD2A, S1PR1, SAA2, SACS, SAMSN1, SATB1, SCARA3, SCNN1B, SCNN1G, SDR16C5, SERPINA3, SERPINB2, SERPINB3, SERPINB4, SERPINE1, SERTAD4, SFN, SFTPB, SKAP2, SLC28A3, SLC39A8, SLC47A2, SLC7A2, SLCO4A1, SLFN5, SMOC1, SNAI2, SNRPN, SNX10, SNX13, SOCS3, SOX9, SPARC, SPHK1, SPX, SRSF12, STAT4, SULF2, SULT1E1, TACSTD2, TAX1BP1, TCP11L2, TGFB1I1, THBD, THBS1, TLCD3A, TLR4, TMEM106B, TMEM158, TMEM45A, TNC, TNFRSF12A, TNS2, TNS4, TOP2A, TRIB2, TRMT1L, TSPAN1, TUBB2A, TWIST1, TXNIP, URB2, UTP20, VNN1, VPS41, VSIG1, WNT9A, XDH, YTHDC1, ZC3H6, ZSCAN30
